Paper: PMC4203852
Gene lists read by software from the paper's tables and supplementary files (Rummagene). Names were converted to human gene symbols, whatever the organism studied; row order is not kept.

Column: pone.0110972.s002.docx-0-Gene_name
Caption: **Table S1**  Selected genes, chromosomal locations, protein description, and major reported functions. Based on the literature, genes whose protein products participate in major functions may be categorized as follows: (1) Synaptic function, SYP, DBN1, SNCA; (2) Growth and maintenance, BDNF, NGF, GAP43, PDGFA; (3) Myelin integrity, MOBP; (4) Neuroinflammation: (a) Microglial activation, CD68, TSPO, TLR4, TLR2, NOS2, AIF1; (b) Cytokine and chemokine processes, CX3CR1, CX3CL1, IFI16, IL1B, IL1R1, IL1RN, IL1RAP, IL6, TNFRSF1A, TRAF6, TRAP1, MAPK14, MYD88; (c) Glial activation, GFAP; (d) Apoptosis, CASP1; (5) Arachidonic acid cascade, PLA2G4A, PLA2G10, PTGS1, PTGS2; (5) Amyloid membrane processing, APP, BACE; (6) Microtubules, MAP2; (7) Transcription factors, NFKB1, TFAP2A [61], [62], [64], [114].(DOCX)  Click here for additional data file
Genes (33): IL6, TRAF6, PTGS2, PLA2G10, RELA, CX3CR1, SNCA, PLA2G4A, BACE1, TNFRSF1A, MYD88, TRAP1, MAPK14, MAP2, BDNF, TFAP2A, GAP43, PTGS1, TSPO, CD68, APP, NGF, GFAP, SYP, NOS2, TLR4, CASP1, TLR2, MOBP, DBN1, CX3CL1, PDGFA, IL1RN

Column: pone.0110972.s001.xlsx-Figure_1_A_Development_p_values-Variable; pone.0110972.s001.xlsx-Figure_1_B_Aging_p_values-Variable
Caption: very highly correlated in Development (r = 0.67) and in Aging (r = 0.56) (**Figure S1**)  Matrices showing Pearson correlation coefficients between expression levels of individual gene pairs during Development (A) and Aging (B). Green highlights coefficients that are significant at p<0.0001. Hierarchy in gene order corresponds to hierarchy in Figures 5A and 5B.(XLSX)  Click here for additional data file
Genes (39): PDGFA, CX3CL1, GFAP, TNFRSF1A, AIF1, GAP43, RELA, DBN1, SYP, IL6, IL1RN, IL1RAP, PLA2G4A, CASP1, BDNF, TLR2, IL1R1, CX3CR1, MAPK14, TSPO, NGF, BACE1, TRAP1, NOS2, MYD88, IFI16, APP, NFKB1, PTGS2, PLA2G10, TRAF6, TFAP2A, CD68, TLR4, MAP2, MOBP, SNCA, IL1B, PTGS1
